Paper: PMC13657211 (part 1 of 2)
Gene lists read by software from the paper's tables and supplementary files (Rummagene). Names were converted to human gene symbols, whatever the organism studied; row order is not kept.

Column: mmc1.pdf-0-Specificity
Genes (7): CD14 CD19 CD36 CD9 FCGR3B NCAM1 TIGIT

Column: mmc1.pdf-1-Specificity
Genes (13): CCR5 CD14 CD19 CD36 CD6 CD74 CD9 CX3CR1 ENTPD1 FCGR3B KLRC1 NCAM1 NT5E

Column: mmc1.pdf-2-Specificity
Genes (10): CD14 CD19 CD52 CD6 CD9 ENTPD1 ITGA1 ITGAE NCAM1 PTPRC

Column: mmc1.pdf-12-CD1c
Genes (7): ANPEP CD22 CD28 CD40 CD86 IL3RA SELP

Column: mmc1.pdf-12-CD1d
Genes (6): C5AR1 CD14 FCER2 FCGR1A IL4R ITGA2B

Column: mmc1.pdf-12-CD4
Genes (5): CD19 CD24 CR1 TFRC TNFRSF4

Column: mmc1.pdf-12-CD8
Genes (6): CD83 CR2 DPP4 ENTPD1 MCAM NECTIN2

Column: mmc4.xlsx-Sheet1-Plate_1
Genes (251): ABCB1 ABCG2 ACE ACKR3 ADAM10 ADGRG1 ALCAM ALPL ANPEP APCDD1 ATP1B3 B3GAT1 BSG BST2 BTLA C5AR1 CCR1 CCR10 CCR2 CCR3 CCR4 CCR5 CCR6 CCR7 CCRL2 CD109 CD14 CD151 CD160 CD163 CD164 CD180 CD19 CD2 CD200 CD200R1 CD207 CD209 CD22 CD226 CD24 CD27 CD274 CD276 CD28 CD33 CD34 CD36 CD38 CD4 CD40 CD40LG CD44 CD46 CD47 CD48 CD5 CD52 CD55 CD58 CD59 CD6 CD63 CD69 CD7 CD70 CD74 CD80 CD81 CD82 CD83 CD84 CD86 CD9 CD93 CD96 CD99 CDCP1 CDH1 CDH2 CDH5 CEACAM8 CLEC10A CLEC12A CLEC4A CLEC4C CLEC4D CLEC7A CLEC9A CR1 CR2 CRLF2 CRTAM CSF1R CSF2RA CSF2RB CSF3R CX3CR1 CXCL16 CXCR1 CXCR3 CXCR4 CXCR5 CXCR6 DLL1 DLL4 DPP4 EGFR ENPP3 ENTPD1 ERBB2 F3 FAS FASLG FCAR FCER2 FCGR1A FCGR3B FCRL5 FGFR4 FLT3 FLT4 FOLH1 FPR3 FUT4 FZD4 GPR19 GPR83 HAVCR1 HAVCR2 HLA-E ICAM1 ICAM2 ICAM3 ICOS ICOSLG IFNGR1 IFNLR1 IGF1R IGLL1 IL10RA IL15RA IL17RA IL18R1 IL21R IL2RB IL2RG IL3RA IL4R IL6R IL6ST IL7R IL9R INSR ITGA1 ITGA2B ITGA5 ITGA6 ITGAE ITGAV ITGB1 ITGB2 ITGB3 ITGB4 KDR KIT KLRB1 KLRD1 KLRF1 KLRG1 KLRK1 LAMP1 LAMP2 LILRA5 LY6G6D LY75 LY9 MCAM MERTK MME MRC1 MRGPRX2 MSC MUC1 MUC13 NCR1 NCR2 NCR3 NECTIN1 NECTIN2 NGFR NPC1 NRP1 NT5E PDCD1 PECAM1 PGAP6 PLAUR PROM1 PTGDR2 PTPRC PTPRJ PVR ROR1 SCARB1 SDC1 SELE SELL SELP SELPLG SEMA4D SIGLEC1 SIGLEC5 SIGLEC7 SLAMF1 SLAMF6 SLAMF7 SLC44A1 SPN SUSD2 TACSTD2 TFRC THBD THY1 TLR10 TLR2 TLR4 TM4SF20 TNFRSF10A TNFRSF10B TNFRSF10C TNFRSF12A TNFRSF13B TNFRSF13C TNFRSF14 TNFRSF17 TNFRSF1B TNFRSF25 TNFRSF4 TNFRSF8 TNFRSF9 TNFSF11 TNFSF14 TNFSF4 TREM1 TREML2 TSPAN7 VCAM1 VPREB1 VTCN1 XCR1

Column: mmc5.xlsx-Sheet2-variables; mmc7.xlsx-Sheet2-variables; mmc8.xlsx-Sheet2-variables
Genes (176): ABCB1 ABCG2 ACE ACKR3 ADAM10 ADGRG1 ALCAM ANPEP ATP1B3 B3GAT1 BSG BST2 BTLA C5AR1 CCR1 CCR10 CCR2 CCR3 CCR4 CCR5 CCR6 CCR7 CCRL2 CD109 CD151 CD160 CD164 CD180 CD2 CD200 CD200R1 CD22 CD226 CD24 CD274 CD276 CD28 CD33 CD34 CD36 CD40 CD44 CD46 CD47 CD48 CD5 CD52 CD55 CD58 CD59 CD6 CD63 CD7 CD70 CD74 CD81 CD82 CD83 CD84 CD86 CD9 CD93 CD96 CD99 CDH2 CEACAM8 CLEC10A CLEC12A CLEC4A CLEC4D CLEC7A CR1 CR2 CSF1R CSF2RA CX3CR1 CXCL16 CXCR1 CXCR3 CXCR4 CXCR5 DPP4 ENPP3 ENTPD1 FCAR FCER2 FCGR1A FLT4 FUT4 FZD4 GPR19 GPR83 HAVCR1 HAVCR2 HLA-E ICAM1 ICAM2 ICAM3 ICOS ICOSLG IFNGR1 IGF1R IL10RA IL15RA IL17RA IL18R1 IL2RB IL2RG IL3RA IL4R IL6R IL6ST IL7R IL9R INSR ITGA1 ITGA2B ITGA5 ITGA6 ITGB1 ITGB2 ITGB3 KLRD1 KLRF1 KLRG1 KLRK1 LAMP1 LAMP2 LY75 LY9 MERTK MME MRC1 MRGPRX2 MUC1 NCR1 NCR3 NECTIN2 NPC1 NT5E PDCD1 PECAM1 PGAP6 PLAUR PTGDR2 PTPRJ PVR SELL SELPLG SEMA4D SIGLEC1 SIGLEC5 SLAMF1 SLAMF6 SLAMF7 SLC44A1 SPN TFRC THBD TLR10 TLR2 TLR4 TNFRSF10A TNFRSF10C TNFRSF13B TNFRSF13C TNFRSF14 TNFRSF1B TNFRSF4 TNFSF11 TNFSF14 TNFSF4 TREM1 TREML2 VPREB1 XCR1

Column: mmc6.xlsx-Sheet2-variables
Genes (175): ABCB1 ABCG2 ACE ACKR3 ADAM10 ADGRG1 ALCAM ANPEP ATP1B3 B3GAT1 BSG BST2 BTLA C5AR1 CCR1 CCR10 CCR2 CCR3 CCR4 CCR5 CCR6 CCR7 CCRL2 CD109 CD151 CD160 CD164 CD180 CD2 CD200 CD200R1 CD22 CD226 CD24 CD274 CD276 CD28 CD33 CD34 CD36 CD40 CD44 CD46 CD47 CD48 CD5 CD52 CD55 CD58 CD59 CD6 CD63 CD7 CD70 CD74 CD81 CD82 CD83 CD84 CD86 CD9 CD93 CD96 CD99 CDH2 CEACAM8 CLEC10A CLEC12A CLEC4A CLEC4D CLEC7A CR1 CR2 CSF1R CSF2RA CX3CR1 CXCL16 CXCR1 CXCR3 CXCR4 CXCR5 DPP4 ENPP3 ENTPD1 FCAR FCER2 FCGR1A FLT4 FUT4 FZD4 GPR19 GPR83 HAVCR1 HAVCR2 HLA-E ICAM1 ICAM2 ICAM3 ICOS ICOSLG IFNGR1 IGF1R IL10RA IL15RA IL17RA IL18R1 IL2RB IL2RG IL3RA IL4R IL6R IL6ST IL7R IL9R INSR ITGA1 ITGA2B ITGA5 ITGA6 ITGB1 ITGB2 ITGB3 KLRD1 KLRF1 KLRG1 KLRK1 LAMP1 LAMP2 LY75 LY9 MERTK MME MRC1 MRGPRX2 MUC1 NCR1 NCR3 NECTIN2 NPC1 NT5E PDCD1 PECAM1 PGAP6 PLAUR PTGDR2 PTPRJ PVR SELL SELPLG SEMA4D SIGLEC1 SIGLEC5 SLAMF1 SLAMF6 SLAMF7 SLC44A1 SPN TFRC THBD TLR10 TLR2 TLR4 TNFRSF10A TNFRSF10C TNFRSF13B TNFRSF13C TNFRSF14 TNFRSF1B TNFSF11 TNFSF14 TNFSF4 TREM1 TREML2 VPREB1 XCR1

Column: mmc9.csv--Unnamed_0
Genes (1441): A1BG ABCA2 ABCC1 ABCF1 ABCG1 ABHD15 ABHD17A ABI3 ABL1 ABTB2 ABTB3 ACADVL ACAP1 ACP5 ACSL4 ACTB ACTG1 ACTR1B ACTR2 ADA ADAM10 ADAM28 ADAMTS1 ADAMTS17 ADAP1 ADD3 ADGRG1 ADGRG3 ADIPOR2 ADRB2 ADRM1 AFAP1 AFAP1L2 AFTPH AGAP3 AGK AGPAT4 AGPAT5 AGTRAP AHR AKR1C3 AKT3 ALDOA AMD1 ANKLE2 ANKRD13D ANO9 ANP32A ANP32E ANXA1 ANXA2 APBA2 APBB1IP APLP2 APMAP APOBEC3C APOBEC3F APOBEC3G APOC2 APOL6 ARCN1 AREG ARF6 ARHGAP10 ARHGAP25 ARHGAP26 ARHGAP4 ARHGAP45 ARHGAP9 ARHGDIB ARHGEF2 ARHGEF3 ARHGEF7 ARID1A ARID5B ARIH1 ARIH2 ARL4A ARL4C ARL5A ARL5B ARL6IP1 ARL6IP5 ARL8B ARPC2 ARPC4 ARPC5 ARPC5L ASCL2 ASPH ASXL1 ATF3 ATF4 ATG16L1 ATG2A ATOX1 ATP13A3 ATP1A1 ATP1B1 ATP1B3 ATP2B4 ATP5ME ATP5MJ ATP6V0C ATP6V1B2 ATP8A1 ATP9A ATXN1 ATXN2L AUTS2 AXIN1 B2M B3GAT1 B3GNT7 BACC1 BACH1 BACH2 BANP BATF BAX BAZ2B BBLN BCAS2 BCAS4 BCL11B BCL2A1 BCL2L1 BCL2L11 BCL7C BCO2 BCOR BICDL1 BIRC3 BLTP3B BMAL1 BMERB1 BMPR2 BNC2 BORCS5 BPGM BPNT2 BRD7 BSG BST2 BTG1 BUB3 BZW1 C12orf75 C1orf162 C1orf21 C20orf204 CABIN1 CABLES1 CADM1 CALR CAMK2D CAMK4 CAMTA1 CANX CAP1 CAPG CAPN12 CAPNS1 CAPZB CARD11 CARD16 CARD19 CARMIL3 CASK CASP3 CAST CBLB CBX4 CCDC107 CCDC138 CCDC141 CCDC93 CCL3 CCL4 CCL4L2 CCL5 CCND3 CCNL1 CCR1 CD160 CD226 CD247 CD27 CD2BP2 CD37 CD38 CD3E CD44 CD55 CD58 CD6 CD63 CD7 CD70 CD72 CD74 CD81 CD82 CD83 CD8A CD9 CD96 CDC14A CDC42EP3 CDHR1 CDKN2A CEBPD CEMIP2 CENPC CEP78 CFLAR CHCHD10 CHD2 CHD4 CHD7 CHKA CHMP4B CHPT1 CHST2 CIAO1 CKLF CKS2 CLASP1 CLASP2 CLDND1 CLEC12A CLEC2B CLEC2D CLNK CLPP CLSTN3 CLTC CMC1 CMIP CMTM7 CNN2 COL6A2 COMMD6 COMMD7 COPE CORO7 COTL1 COX17 CPD CRACR2A CRACR2B CRADD CREM CRIM1 CRIP1 CRTAM CRY1 CRYBG1 CSF1 CSNK2B CST7 CSTB CTDP1 CTDSP1 CTNNA1 CTNNB1 CTSA CTSC CTSD CTSW CTSZ CUL3 CUTA CX3CR1 CXCR3 CXCR4 CXXC5 CYB5B CYBA CYSLTR1 CYSTM1 DAAM1 DBI DDIT4 DDOST DDX21 DDX24 DDX39A DEK DENND2D DGKD DGUOK DHRS1 DISC1 DIXDC1 DNAJB11 DNAJB6 DNAJC3 DNAJC8 DNPH1 DOCK10 DOCK11 DOCK8 DOT1L DPF3 DPP4 DRAXIN DRC9 DSTN DTHD1 DUSP1 DUSP2 DUSP4 DUSP5 DUSP8 DYNLT1 DZIP3 ECE1 ECHDC2 ECI2 EEF1B2 EEF1D EEF1G EEIG2 EFHD2 EFNA5 EGR1 EGR2 EHD1 EID1 EIF1AX EIF2AK2 EIF2AK3 EIF3G EIF4A3 EIF4G3 EIF5A ELL2 ELMO2 ELOVL5 EMB EML4 EMP3 ENC1 ENSA EPAS1 EPDR1 EPG5 EPS8L2 ERF ERGIC1 ERMP1 ERRFI1 ETV3 EVI2B EXT1 EZR F2R FAM107B FAM117A FAM177A1 FAM3C FAM53B FAM89B FASLG FAU FBRS FBXO34 FBXW11 FCER1G FCGR3A FCMR FCRL3 FEZ1 FGFBP2 FGFR1OP2 FHL3 FKBP11 FKBP5 FLNA FLNB FLT3LG FMNL1 FOS FOSB FOSL2 FOXP1 FOXP4 FRMD4B FTH1 FUCA1 FUNDC2 FUT8 FXYD5 FYB1 FYN G3BP2 GAB1 GAB2 GABARAPL1 GADD45A GADD45B GALM GALNT11 GAPDH GAS7 GATA3 GBP1 GBP2 GBP4 GBP5 GCNT1 GEM GET3 GFI1 GFOD1 GIMAP5 GIMAP7 GIPR GIT1 GK5 GLCCI1 GLRX GLS GLUD1 GLUL GNA15 GNAI2 GNAL GNAQ GNAS GNG2 GNG5 GNLY GNPTAB GOLGA4 GOLGA7 GOLGA8B GOLIM4 GOLM1 GPCPD1 GPR137B GPR141 GPR174 GPR183 GPR65 GPR68 GPX4 GRAMD1A GRAP2 GRK2 GSAP GSPT1 GSTM2 GSTP1 GTF3C1 GUSB GYG1 GYPC GZMA GZMB GZMH GZMK H1-10 H1-2 H2AC25 H2AJ H2AZ1 H3-3A H3-3B HAVCR2 HBA1 HBA2 HCLS1 HDAC9 HDDC2 HEBP2 HEG1 HELB HERC1 HERC5 HES6 HGSNAT HIC1 HIP1 HIPK2 HIVEP3 HLA-A HLA-B HLA-C HLA-DMB HLA-DPA1 HLA-DPB1 HLA-DQA1 HLA-DQA2 HLA-DRB1 HLA-DRB5 HLA-E HLA-F HMGA1 HMGB2 HMGCS1 HNRNPA1 HNRNPA2B1 HNRNPA3 HNRNPK HNRNPL HNRNPLL HOPX HOXA9 HOXB2 HPCAL1 HPGD HS6ST2 HSF1 HSH2D HSP90AA1 HSP90B1 HSPA1A HSPA1B HSPA5 HSPD1 HSPE1 HSPH1 HYOU1 ICAM1 ICAM2 ICAM3 ID3 IER3 IER3IP1 IER5L IFI44 IFI44L IFI6 IFIH1 IFIT2 IFITM1 IFITM2 IFITM3 IFNG IFNGR1 IFRD1 IGF2R IGFBP2 IGFBP7 IGFLR1 IKZF3 IL12RB1 IL12RB2 IL18 IL18R1 IL18RAP IL21R IL27RA IL2RB IL2RG IL7R ILKAP ILRUN INPP4B INPP5A INPP5D INSIG1 INTS6L IPO5 IRAK3 IRF4 IRF7 IRF8 ISCU ISG15 ISG20 ITGA5 ITGAD ITGAL ITGAV ITGAX ITGB2 ITK ITM2A ITM2C ITPRIP JADE1 JAG1 JAK3 JUN JUNB JUND KAT6A KCNAB2 KCNQ5 KCTD9 KDM5B KDM6B KIF13A KIF21A KIFC3 KIR2DL1 KIR2DL3 KIR2DL4 KIR3DL1 KIR3DL2 KLF10 KLF12 KLF2 KLF3 KLHL23 KLHL6 KLRC1 KLRC2 KLRD1 KLRF1 KLRF2 KMT2C KPNA1 KPNB1 KRT81 KRT86 KSR1 LAG3 LAIR1 LAIR2 LAMP1 LAPTM4A LAPTM5 LASP1 LAX1 LBH LBR LDB2 LDHA LDLRAD4 LDLRAP1 LEF1 LEPROTL1 LFNG LGALS9 LGR6 LIM2 LIMD2 LIME1 LIMK1 LINGO2 LIPC LITAF LMAN2 LMBR1 LMNA LMNB1 LPIN1 LRMDA LRP10 LRRC8C LRRFIP1 LSP1 LSR LTB LY6E LYAR LYN LYST LZTFL1 MAF MAFF MALT1 MAML3 MAN1A1 MANF MAP1LC3A MAP2K3 MAP3K14 MAP3K8 MAP4K5 MAPK1 MAPRE2 MAST3 MAT2B MATK MB21D2 MBNL2 MBP MCOLN2 MCTP2 MDFIC MEAF6 MED15 MEF2A METRNL METTL26 MFSD11 MFSD2A MGAT1 MGAT5 MICAL2 MICAL3 MID1IP1 MIEN1 MIF MIS18BP1 MKLN1 MLEC MLLT6 MMP24OS MOB1A MOB4 MPG MPST MPZL3 MS4A1 MSN MT-ATP6 MT-ATP8 MT-CO1 MT-CO2 MT-CYB MT-ND1 MT-ND2 MT-ND3 MT-ND4 MT-ND4L MT1E MT2A MTSS1 MX1 MXD4 MYADM MYC MYDGF MYO1E MYO6 MYO7A MYOM2 MZT2A N4BP1 NAA16 NAB2 NACA NACC1 NAMPT NAP1L4 NARF NBDY NBL1 NCALD NCAM1 NCF1 NCOA1 NCOA3 NCOA7 NCS1 NDEL1 NDUFA1 NDUFB1 NDUFS6 NDUFS8 NEDD9 NEK1 NEU1 NFAT5 NFATC1 NFATC2 NFATC3 NFIL3 NFKB2 NFKBID NFKBIZ NIBAN1 NKG7 NLRP1 NME2 NME3 NOP10 NOP53 NPC1 NPRL3 NR3C1 NR4A1 NR4A2 NRBP1 NTNG2 NUCKS1 NUDT14 NUDT16L1 NXPH4 NXT1 OAS1 OAS3 OCIAD2 ODC1 OFD1 OGT ORAI1 OSBPL3 OSER1 OSM OSTC OSTF1 OTUD4 OTULIN OXNAD1 OXR1 P2RY10 P2RY8 P4HB PABPC1 PABPC4 PALLD PAM PAQR6 PARK7 PARP15 PARP8 PATJ PATL2 PAWR PAXX PCBP1 PCBP3 PCED1B PCGF5 PCNX1 PDCD4 PDE3B PDE4A PDE4B PDE4D PDE4DIP PDE7A PDGFD PDIA3 PDIA4 PDIA6 PDK3 PDLIM2 PDZD8 PEAK1 PEBP1 PELI2 PET100 PEX14 PFDN5 PFKFB3 PGAM1 PGGHG PGK1 PGRMC2 PHACTR2 PHF1 PHF20 PHLDA1 PHYKPL PIGT PIK3IP1 PIK3R1 PIK3R6 PILRB PIM1 PIM2 PIM3 PIP4K2A PKM PLA2G6 PLAAT4 PLAC8 PLAGL1 PLCG2 PLCH2 PLCL2 PLEK PLEKHA1 PLEKHA2 PLK2 PLK3 PLP2 PLPP1 PLSCR1 PLXNA4 PLXNC1 PMEPA1 POLR2K POMP PPDPF PPIB PPM1G PPM1L PPP1CA PPP1CB PPP1R14B PPP1R9A PPP2R2B PPP2R5C PPP3CC PPP4C PPTC7 PRCD PRDM1 PRDX1 PRF1 PRKAR2B PRKCA PRKCB PRKCH PRKD2 PRKX PRMT9 PRNP PRPF6 PRR5L PRSS23 PSAP PSMA1 PSMA2 PSMA5 PSMA6 PSMB3 PSMB8 PSMB9 PSMD8 PSME2 PSTPIP1 PSTPIP2 PTGDR PTGDS PTGER4 PTMS PTP4A2 PTPN11 PTPN12 PTPN22 PTPN6 PTPRA PTPRB PTPRC PTPRJ PTPRM PUF60 PYHIN1 QSOX1 QTGAL RAB11FIP1 RAB11FIP4 RAB18 RAB22A RAB27A RAB29 RAB4B RAB7A RAB8B RABEP2 RACK1 RAD23B RALGAPA1 RALGAPA2 RALGDS RAMP1 RAN RANBP1 RANBP2 RANBP9 RAP1A RAP1B RAP1GAP2 RAP1GDS1 RAPGEF1 RASA2 RASA3 RASGEF1B RASGRP2 RASSF1 RASSF3 RASSF4 RASSF5 RASSF8 RBBP4 RBM3 RBM38 RBPJ RBPMS2 RCAN3 RCC2 RELB RELL1 REST RGS1 RGS14 RGS2 RGS3 RHBDF2 RHOC RHOG RHOH RHOQ RILPL2 RIPOR2 RNASEK RNF125 RNF130 RNF138 RNF139 RNF149 RNF19A RORA RPA2 RPA3 RPL10 RPL10A RPL11 RPL12 RPL13 RPL13A RPL14 RPL17 RPL18 RPL18A RPL19 RPL21 RPL23 RPL23A RPL24 RPL26 RPL27 RPL27A RPL28 RPL29 RPL3 RPL30 RPL31 RPL32 RPL34 RPL35 RPL35A RPL36 RPL36A RPL37 RPL37A RPL39 RPL41 RPL5 RPL6 RPL7A RPL8 RPL9 RPLP1 RPLP2 RPN1 RPN2 RPS10 RPS11 RPS12 RPS13 RPS14 RPS15 RPS15A RPS16 RPS18 RPS19 RPS2 RPS20 RPS21 RPS23 RPS24 RPS25 RPS26 RPS27 RPS27A RPS27L RPS3 RPS3A RPS4X RPS5 RPS6 RPS6KA2 RPS7 RPS8 RPS9 RPSA RSAD2 RSL24D1 RUNX1 RUNX2 RXRA S100A10 S100A4 S1PR5 SAMSN1 SBDS SCARB2 SCLT1 SCMH1 SCML1 SCPEP1 SDCBP SDF2L1 SDF4 SEC11C SEC14L1 SEC61A1 SEC61B SEC61G SEL1L3 SELENOH SELENOT SELL SEPTIN11 SEPTIN6 SEPTIN7 SERF2 SERPINB1 SERPINB9 SERTAD1 SESN1 SESN3 SESTD1 SET SETBP1 SETX SFMBT2 SH2D1B SH2D2A SH2D3A SH3BGRL3 SH3GLB2 SH3KBP1 SIGIRR SIK3 SIRPG SIVA1 SKAP1 SKAP2 SKI SLA SLA2 SLAMF7 SLBP SLC12A6 SLC15A4 SLC1A5 SLC25A36 SLC2A13 SLC2A3 SLC35D2 SLC35E1 SLC37A1 SLC38A1 SLC38A2 SLC3A2 SLC43A2 SLC44A2 SLC75A1 SLC7A1 SLC7A5 SLCO3A1 SLCO4C1 SLFN13 SLFN5 SMAD3 SMAP2 SMARCA2 SMARCE1 SMC4 SMDT1 SMYD2 SMYD3 SND1 SNRPB SNRPD2 SNTB2 SNX5 SNX9 SOCS1 SOCS2 SORL1 SOS1 SP100 SP140 SPATA13 SPATS2L SPCS2 SPECC1 SPEN SPIRE1 SPN SPON2 SPPL2A SPRY1 SPRY2 SPTAN1 SPTSSB SREBF2 SRGAP2 SRGAP3 SRGN SRM SRP14 SRPK2 SRPRA SRSF4 SSBP2 SSBP3 SSBP4 SSR1 ST3GAL1 ST3GAL4 ST8SIA4 STAG1 STAM STAP1 STARD4 STARD7 STARD9 STAT1 STAT3 STAT5A STAT5B STAT6 STK17A STK17B STK38 STK4 STN1 STRBP STT3A STX16 STYK1 SUCLG2 SUPT3H SUPT4H1 SYAP1 SYK SYNE1 SYNE2 SYNGR1 SYNRG SYPL1 SYT11 SYTL3 SZRD1 TAB2 TAF10 TAGAP TAGLN2 TAMALIN TANK TAP1 TAP2 TAPBP TBC1D5 TBCD TBL1XR1 TBX21 TBXAS1 TC2N TCF25 TCF4 TCF7 TCIRG1 TEC TECR TENT4B TENT5C TESC TESK1 TESPA1 TFDP1 TFDP2 TFEB TFRC TG TGFBR2 TGFBR3 TGIF1 THBS1 THEM4 THEMIS2 TIAM1 TIAM2 TIGIT TIPARP TLE5 TLN1 TMA7 TMBIM1 TMBIM6 TMED10 TMED2 TMED9 TMEM117 TMEM123 TMEM147 TMEM14C TMEM156 TMEM163 TMEM208 TMEM238 TMEM258 TMEM263 TMEM64 TMEM71 TMIGD2 TMPO TMSB10 TMX4 TNF TNFRSF10B TNFRSF14 TNFRSF18 TNFRSF1A TNFRSF1B TNFRSF25 TNFRSF9 TNFSF10 TNIK TNIP1 TNIP2 TOB1 TOMM7 TOX TPD52 TPI1 TPM4 TPP1 TPT1 TRA2A TRABD TRAF1 TRAF3 TRAF5 TRAM1 TRIM22 TRIM5 TRIM69 TRIP12 TSC22D3 TSEN54 TSPAN14 TSPAN17 TSPAN3 TSPAN5 TSPO TSPOAP1 TSTD1 TTC19 TTC33 TTC38 TTC39B TTC7A TTLL10 TTN TUBA1A TUBA4A TUBB4B TUFM TUT7 TWF2 TXK TXN TXNIP TYROBP UAP1 UBALD2 UBASH3A UBB UBC UBE2E3 UBE2F UBE2H UBE2J1 UBE2S UBE2Z UBL5 UCP2 UFM1 UGCG UHMK1 UNC93B1 USP11 USP15 USP18 USP20 USP24 USP35 USP36 UTS2 VCL VCP VCPIP1 VDAC1 VEGFA VIM VOPP1 VPS37B VSIR VTI1B WARS1 WASF2 WASHC4 WDFY2 WDR1 WDR45 WDR45B WDSUB1 WDTC1 WIPF3 WSB1 WWC3 XAF1 XCL1 XCL2 YARS1 YBX3 YPEL1 YPEL5 YWHAQ ZBED4 ZBTB10 ZBTB38 ZC3HAV1 ZCCHC17 ZCCHC2 ZDBF2 ZDHHC20 ZEB1 ZEB2 ZFAND3 ZFHX3 ZFP36 ZFP36L1 ZFP36L2 ZFPM1 ZFYVE28 ZMAT2 ZNF10 ZNF331 ZNF394 ZNF410 ZNF571 ZNF600 ZNF683 ZNF791 ZNF831

Column: mmc10.csv--Unnamed_0
Genes (451): ABLIM1 ABTB3 ADGRG1 AGK AHNAK AK5 AKR1C3 ANKRD11 ANXA1 ANXA2 ANXA5 APBA2 APLP2 APOBEC3G AREG ARHGAP10 ARHGAP9 ARHGEF7 ARID4B ARID5A ARL6IP5 ASCL2 ATAD2B ATL1 ATP2B1 ATP5F1E ATXN7L3B AUTS2 AXIN1 B3GAT1 B3GNT7 B4GALT1 BACH2 BCAP31 BCL11B BCL2 BCLAF1 BEX2 BEX4 BLOC1S1 BNC2 BRAF BRD1 BTG1 BTG2 BZW1 C12orf57 C12orf75 C1orf162 CACNA2D4 CADM1 CAMK1D CAPN2 CARD11 CASP1 CCDC69 CCDC93 CCL4L2 CCL5 CCNL1 CD160 CD164 CD2 CD320 CD37 CD38 CD3D CD3E CD3G CD44 CD52 CD55 CD58 CD6 CD69 CD7 CD74 CD99 CDC25B CDC42SE1 CDK17 CDKN2A CDYL CEBPD CEMIP2 CHCHD10 CHD1 CHD2 CHKA CHST2 CIRBP CLEC2D CLIC1 CLINT1 CMC1 CMIP CNOT2 CNOT6L COL6A2 COMMD5 CREM CRIP1 CSGALNACT1 CSNK1D CSRNP1 CTDP1 CTSD CUL3 CXXC5 DDX3X DDX6 DHRS3 DSTN DUSP1 DUSP2 DUSP4 DUSP5 DYRK1A DYRK1B EFNA5 EHMT1 EIF3B EIF4A1 EMP3 EPB41L4A ERGIC1 ERP29 ESYT2 ETS1 EVI2B F2R FAM177A1 FAS FCER1G FGFBP2 FGL2 FHL3 FLNA FNDC3B FOS FOSL2 FTH1 FTL FYN GAB3 GALNT11 GATAD2A GCHFR GNA13 GNG2 GNLY GOLM1 GPHN GRAP2 GSN GSTM2 GTF3C1 GYPC GZMH GZMM H2AJ H3-3B HAVCR2 HBA1 HBP1 HCST HELZ HERPUD1 HES6 HLA-DMA HLA-DPA1 HLA-DPB1 HLA-DQA1 HLA-DQA2 HLA-DQB1 HLA-DRA HLA-DRB1 HLA-DRB5 HNRNPL HOPX HPCAL1 HSH2D HSPA8 HSPE1 IDI1 IER2 IFNG IFNGR1 IGF1R IGFBP7 IL10RA IL12RB2 IL18RAP IL2RB IL32 INPP5A IRAG2 IRF4 IRF8 IRS2 ITCH ITGA6 ITGAM ITGB1 ITGB7 ITM2A ITPRIP JAK1 JARID2 JUNB KCTD10 KDM5B KDM6A KIF13A KIF5C KIR2DL1 KIR3DL1 KLF2 KLRB1 KLRC1 KLRC2 KLRC3 KLRC4 KLRK1 KRT86 KRTCAP2 L3MBTL4 LAG3 LAIR2 LAT2 LATS2 LCK LEPROTL1 LGALS1 LGALS3 LGALS9 LGALS9B LIME1 LINGO2 LSP1 LTBP3 LTBP4 LY6E LYAR MACO1 MAFF MAP3K8 MAPK1 MAPRE2 MATK MCOLN2 MCTP2 METRNL MGST3 MIDN MLC1 MT-ND4 MT1E MT1F MYL12B MYO1G MYO6 MYOM2 NEIL1 NFAT5 NFE2L2 NFKB1 NHERF1 NIBAN1 NICOL1 NIN NOL4L NR4A2 NRIP1 NSG1 NSMF OAZ1 ODC1 ORAI2 OSER1 OST4 PABPC1 PAM PATL2 PDCD4 PDE3B PDE4B PDE4D PECAM1 PELI2 PER1 PGRMC2 PHACTR2 PIK3R1 PKM PLAAT3 PLAC8 PLCB1 PLCG2 PLCL2 PLEKHA2 PLEKHO1 PLP2 PLXDC2 PLXNA4 PMAIP1 POLR2A POM121 PPDPF PPP1R18 PPP2R5C PPP3CA PPP3CC PRDM1 PRDX1 PRELID1 PRKCE PRKCH PRSS57 PSMB9 PTGDR PTGDS PTMS PTPN12 PTPN2 PTPRCAP PTPRM QKI RAB11FIP1 RAB11FIP5 RAB5IF RAB8B RABGEF1 RALGAPA2 RAMP1 RANBP2 RAP2A RBM38 RBM39 RCOR1 REL RGS9 RHOG RIN3 RIOK3 RNF125 RPL14 RPL23A RPL36 RPL36A RPL38 RPL39 RPS12 RPS21 RPS27 RPS27L RPS29 RPS4X RPS6KA3 S100A10 S100A11 S100A4 S100A6 SEC14L1 SELL SERBP1 SERPINB1 SERPINB9 SERTAD1 SETBP1 SETD2 SFMBT2 SFPQ SH2D1B SH3BGRL3 SIPA1L1 SLA2 SLC25A36 SLC2A3 SLC38A1 SLC38A2 SLC75A1 SMAP2 SMG1 SMS SNX9 SORL1 SOS2 SPON2 SQSTM1 SRGN SRSF5 SSBP3 SSBP4 SSH2 ST3GAL4 STAM STAT4 STK17A SYAP1 SYK SYNGR1 SYT11 TAGLN2 TAMALIN TAP1 TCF7 TENT4B TES TEX14 THEMIS2 TLE1 TLE4 TMEM273 TMIGD2 TMSB4X TNF TNFAIP3 TNFRSF18 TOB1 TRAPPC10 TSPAN2 TSPO TSPYL2 TTC16 TXNIP TYROBP UBE2F UCP2 USP36 UST UTRN VAV3 VIM VIPR2 VPS37B WDR74 XCL2 YES1 YPEL5 YTHDC1 YTHDF3 YWHAH ZBP1 ZBTB16 ZBTB38 ZFP36 ZFP91 ZMAT4 ZNF331 ZNF683
